Paper: PMC10897489 (part 2 of 4)
Gene lists read by software from the paper's tables and supplementary files (Rummagene). Names were converted to human gene symbols, whatever the organism studied; row order is not kept.

Column: 44319_2023_43_MOESM2_ESM.xlsx-Fig_4A-id; 44319_2023_43_MOESM2_ESM.xlsx-Fig_4A-id_mapped; 44319_2023_43_MOESM2_ESM.xlsx-Fig_4A-id_concat
Genes (1265): AAAS, AAK1, AARS1, AATF, ABCB7, ABCC1, ABCD1, ABCD3, ABCF1, ACACA, ACAD9, ACADVL, ACIN1, ACLY, ACP1, ACSL3, ACSL4, ACTG1, ACTL6A, ACTN1, ACTN4, ACTR1A, ACTR2, ACTR3, ADAR, ADPGK, ADSS2, AFG3L2, AGK, AGPS, AGTRAP, AHCTF1, AHCY, AHCYL1, AHNAK, AHSA1, AIFM1, AIMP1, AIMP2, AKAP8, ALDH18A1, ALDH3A2, ALDOA, ALPI, ALYREF, ANP32A, ANP32B, ANXA1, AP1B1, AP1G1, AP1M1, AP2A1, AP2A2, AP2B1, AP2M1, AP2S1, AP3D1, APEX1, APMAP, APOBEC3C, APOL2, AQR, ARCN1, ARHGDIA, ARHGEF2, ARL6IP4, ARL6IP5, ARL8B, ASNS, ASPH, ASS1, ATAD1, ATAD3A, ATIC, ATL2, ATL3, ATP1A1, ATP1A3, ATP1B3, ATP2A2, ATP2B1, ATP2C1, ATP5F1A, ATP5F1B, ATP5F1C, ATP5F1D, ATP5ME, ATP5MG, ATP5MK, ATP5PB, ATP5PD, ATP5PF, ATP5PO, ATP6V1A, AUP1, B2M, BAG2, BAG3, BAIAP2L1, BASP1, BAX, BCAP31, BCAS2, BCLAF1, BMS1, BOP1, BRAT1, BRI3BP, BRIX1, BSG, BST2, BTF3, BUB3, BYSL, BZW1, BZW2, C1QBP, C1orf35, CACYBP, CAD, CALR, CALU, CAND1, CANX, CAP1, CAPN1, CAPRIN1, CAPZA1, CAPZA2, CAPZB, CARMIL1, CARS1, CAT, CAVIN1, CBX3, CCAR2, CCDC47, CCDC86, CCT2, CCT3, CCT4, CCT5, CCT6A, CCT7, CCT8, CD151, CD276, CD44, CD46, CD47, CD55, CD59, CD9, CDA, CDC37, CDC42, CDC5L, CDC73, CEBPZ, CERS2, CFL1, CHCHD3, CHD4, CHD8, CHERP, CHLSN, CHMP1A, CHORDC1, CHTOP, CISD1, CKAP4, CKB, CLIC1, CLPTM1L, CLTA, CLTB, CLTC, CLUH, CMBL, CMSS1, CNOT1, CNP, COASY, COLGALT1, COMT, COPA, COPB1, COPB2, COPG1, CORO1C, COX17, COX20, COX4I1, COX5A, COX5B, COX6B1, COX7A2, COXFA4, CPS1, CPT1A, CRKL, CSDE1, CSE1L, CSNK2A2, CSRP1, CSRP2, CSTB, CTNND1, CTPS1, CTR9, CTSB, CTTN, CYB5B, CYB5R3, CYC1, DAD1, DARS1, DAZAP1, DCD, DCTN2, DDOST, DDRGK1, DDX1, DDX17, DDX18, DDX20, DDX21, DDX23, DDX24, DDX27, DDX31, DDX46, DDX47, DDX5, DDX50, DDX52, DDX54, DDX55, DDX56, DDX6, DENND5B, DHCR7, DHX15, DHX16, DHX30, DHX36, DHX9, DIAPH1, DIMT1, DKC1, DNAJA1, DNAJA2, DNAJA3, DNAJB11, DNAJC10, DNAJC11, DNAJC13, DNAJC7, DNM1L, DPM1, DPM3, DPYSL2, DRG1, DSC1, DSG1, DSG2, DSP, DUT, DYNC1H1, DYNC1I2, DYNC1LI1, EBNA1BP2, EBP, ECE1, ECHS1, EDC4, EEF1B2, EEF1D, EEF1G, EEF2, EFHD2, EFTUD2, EGFR, EIF2A, EIF2B2, EIF2B4, EIF2B5, EIF2S1, EIF2S2, EIF3A, EIF3B, EIF3D, EIF3E, EIF3F, EIF3G, EIF3H, EIF3I, EIF3L, EIF4A3, EIF4E, EIF4G1, EIF5A, EIF5B, EIF6, ELAVL1, ELOB, ELOC, EMC1, EMC2, EMC4, EMC7, EMD, ENO1, ENY2, EPHX1, EPRS1, ERGIC1, ERGIC2, ERH, ERLIN2, ERO1A, ERP29, ESYT1, ESYT2, EWSR1, EXOSC1, EXOSC10, EXOSC4, EXOSC5, EXOSC6, EXOSC7, EXOSC8, EXOSC9, EZR, FADS1, FADS3, FAF2, FAM120A, FARSA, FASN, FBL, FBXO22, FEN1, FERMT2, FH, FHL2, FKBP4, FKBP8, FLG2, FLII, FLNA, FLNB, FLOT1, FLOT2, FMR1, FN3KRP, FNDC3B, FSCN1, FTSJ3, FUBP1, FUBP3, FUS, FXR2, G3BP1, G3BP2, G6PD, GALK1, GALNT2, GANAB, GAPDH, GAPVD1, GAR1, GART, GBF1, GCLM, GCN1, GEMIN4, GEMIN5, GFPT1, GLG1, GMDS, GMPS, GNAI2, GNAI3, GNAS, GNB1, GNB2, GNB4, GNG12, GNG5, GNL2, GNL3, GOLGA4, GOLIM4, GOSR2, GPATCH4, GPD2, GPI, GRWD1, GSDME, GSPT1, GSTM3, GTF2I, GTF3C1, GTF3C2, GTF3C3, GTF3C5, GTPBP1, GTPBP4, H1-10, H1-2, H3-7, H3C15, H4C1, HACL2, HADHA, HADHB, HAGH, HAT1, HCCS, HCFC1, HDAC1, HDAC10, HDAC2, HDAC6, HDGF, HDLBP, HEATR1, HINT1, HK2, HLA-A, HM13, HMOX2, HNRNPA0, HNRNPA2B1, HNRNPA3, HNRNPAB, HNRNPD, HNRNPDL, HNRNPF, HNRNPH1, HNRNPH2, HNRNPH3, HNRNPK, HNRNPL, HNRNPM, HNRNPR, HNRNPU, HNRNPUL1, HP1BP3, HPRT1, HSD17B10, HSD17B12, HSD17B4, HSDL2, HSP90AA1, HSP90AB1, HSP90B1, HSPA2, HSPA4, HSPA5, HSPA8, HSPA9, HSPB1, HSPD1, HSPE1, HSPH1, HTATIP2, HUWE1, HYOU1, IARS1, ICAM1, IDH3A, IFI16, IGBP1, IGF2BP1, IGF2BP3, IGF2R, IK, IKBIP, ILF2, ILF3, IMMT, IMP4, IMPDH2, INF2, INPPL1, IPO4, IPO5, IPO7, IPO8, IQGAP1, ISY1, ITGAV, ITGB1, ITPR1, JAGN1, JUP, KARS1, KDM1A, KHDRBS1, KHSRP, KIF2A, KPLCE, KPNA1, KPNA2, KPNA4, KPNB1, KPRP, KRT1, KRT10, KRT14, KRT16, KRT17, KRT18, KRT2, KRT31, KRT33B, KRT35, KRT36, KRT5, KRT7, KRT77, KRT8, KRT83, KRT85, KRT9, KTN1, KYNU, LAMP1, LANCL1, LARP1, LARP4, LARS1, LAS1L, LASP1, LBR, LDHA, LDHB, LDLR, LETM1, LGALS1, LGALS3, LGALS3BP, LLPH, LMAN1, LMAN2, LMNA, LMNB1, LONP1, LPCAT1, LRPPRC, LRRC10B, LRRC59, LRWD1, LSM14A, LUC7L, LUC7L2, LUC7L3, LYAR, M6PR, MACF1, MACROH2A1, MAGED2, MAGT1, MAOB, MAP4, MAP7, MARCKS, MARCKSL1, MAT2A, MATR3, MBP, MCAM, MCCC2, MCM2, MCM3, MCM4, MCM5, MCM6, MCM7, MDH1, MDH2, MDN1, MFF, MFN2, MGMT, MGST1, MIF, MKI67, MLEC, MMS19, MOGS, MOV10, MPDU1, MPHOSPH10, MPV17, MRPL10, MRPL11, MRPL13, MRPL15, MRPL21, MRPL3, MRPL37, MRPL4, MRPL44, MRPL49, MRPS22, MRPS9, MRTO4, MSH2, MSH6, MSI2, MSN, MSRB3, MT-CO2, MTA2, MTCH2, MTDH, MTFP1, MTHFD1, MTHFD1L, MTREX, MTX1, MTX2, MVP, MYBBP1A, MYH10, MYH14, MYH9, MYL6, MYO1B, MYO1C, MYOF, MYPN, NACA, NAP1L1, NAP1L4, NAPA, NASP, NAT10, NCAPD2, NCAPG, NCAPH, NCBP1, NCKAP1, NCLN, NDC1, NDUFA10, NDUFA13, NDUFA5, NDUFA9, NDUFAF2, NDUFAF4, NDUFB1, NDUFB10, NDUFB5, NDUFS1, NDUFS2, NDUFS3, NDUFS8, NGDN, NIBAN2, NIFK, NIP7, NKRF, NME1, NNT, NOC2L, NOC3L, NOL10, NOL6, NOL7, NOL9, NOLC1, NONO, NOP16, NOP2, NOP53, NOP56, NOP58, NOP9, NPM1, NSA2, NSDHL, NSF, NSUN2, NT5C3A, NUBP2, NUCLEOLIN, NUDC, NUDT21, NUFIP2, NUMA1, NUMB, NUP107, NUP133, NUP155, NUP160, NUP188, NUP205, NUP210, NUP214, NUP93, NUP98, NXF1, OASL, OCIAD1, OGT, OPA1, ORC2, OSBP, OXA1L, P4HA1, P4HB, PA2G4, PABPC1, PABPC4, PABPN1, PAF1, PAICS, PAK1IP1, PALLD, PARK7, PARP1, PCBP1, PCMT1, PCNA, PCYOX1, PCYT1A, PDCD11, PDCD2L, PDCD5, PDCD6, PDCD6IP, PDIA3, PDIA6, PDS5A, PDS5B, PEF1, PES1, PFAS, PFDN2, PFKM, PFKP, PFN1, PFN2, PGAM1, PGAM5, PGK1, PGLS, PGRMC1, PGRMC2, PHB1, PHB2, PHF5A, PHGDH, PIGK, PIGS, PIGT, PKM, PLA2G4A, PLAA, PLEC, PLIN3, PLIN4, PLOD1, PLOD2, PLRG1, PLS3, PNN, PNO1, PNPLA6, PODXL, POLA1, POLA2, POLDIP2, POLR1C, POLR2A, POLR2B, POLR2H, PON2, POR, PPA1, PPHLN1, PPIA, PPIB, PPIG, PPP2R1A, PPP6C, PPT1, PRAF2, PRDX1, PRDX2, PRDX3, PRDX4, PRDX5, PRDX6, PRKCSH, PRKDC, PRKRA, PRMT1, PRMT5, PRPF19, PRPF3, PRPF38A, PRPF38B, PRPF4, PRPF40A, PRPF6, PRPF8, PRRC2C, PRSS21, PRSS56, PRXL2A, PSAP, PSMA4, PSMA5, PSMB5, PSMC1, PSMC2, PSMC3, PSMC4, PSMC5, PSMC6, PSMD1, PSMD11, PSMD12, PSMD2, PSMD3, PSMD6, PSMD7, PSMD8, PSME1, PSME2, PSME3, PTBP1, PTBP3, PTGES2, PTGES3, PTGFRN, PTMA, PTPN1, PTRH2, PUF60, PUM3, PURA, PWP1, PXDN, RAB10, RAB14, RAB18, RAB1A, RAB1B, RAB21, RAB35, RAB5A, RAB5C, RAB6A, RAB7A, RACK1, RAD21, RAD50, RAE1, RALA, RALY, RAN, RANBP1, RANBP2, RARS1, RAVER1, RBBP4, RBBP7, RBM14, RBM28, RBM34, RBM39, RBM8A, RCC2, RCN1, RCN2, RDH10, RDH11, RECQL, RER1, RFC3, RHOG, RHOT2, RIF1, RNF213, RNH1, RNPS1, RPA1, RPF2, RPL10, RPL10A, RPL11, RPL12, RPL13, RPL14, RPL15, RPL18, RPL18A, RPL19, RPL21, RPL22, RPL23, RPL23A, RPL24, RPL27, RPL27A, RPL28, RPL29, RPL3, RPL30, RPL31, RPL32, RPL34, RPL35, RPL35A, RPL36, RPL37A, RPL38, RPL4, RPL5, RPL6, RPL7, RPL7A, RPL7L1, RPL8, RPL9, RPLP1, RPLP2, RPN1, RPN2, RPS11, RPS12, RPS13, RPS14, RPS15, RPS15A, RPS16, RPS17, RPS18, RPS19, RPS2, RPS20, RPS21, RPS23, RPS24, RPS25, RPS27, RPS27L, RPS28, RPS3, RPS3A, RPS4X, RPS5, RPS6, RPS7, RPS8, RPS9, RPSA, RRBP1, RRM1, RRP1, RRP12, RRP8, RRS1, RSL1D1, RTCB, RTN4, RTRAF, RUNDC1, RUVBL1, RUVBL2, S100A10, S100A11, S100A4, S100A6, SACM1L, SAFB, SAFB2, SAMM50, SAP18, SAR1A, SARNP, SART1, SCAMP1, SCAMP2, SCAMP3, SCCPDH, SCD, SCFD1, SCO2, SDAD1, SDHA, SDHB, SEC11A, SEC13, SEC16A, SEC22B, SEC23A, SEC24A, SEC24C, SEC31A, SEC61B, SERBP1, SERPINB1, SERPINH1, SF1, SF3A1, SF3A2, SF3B1, SF3B2, SF3B3, SF3B4, SF3B6, SFPQ, SFXN1, SFXN3, SHMT2, SIAH1, SKP1, SLC16A1, SLC16A3, SLC1A5, SLC25A1, SLC25A10, SLC25A11, SLC25A12, SLC25A13, SLC25A22, SLC25A24, SLC25A27, SLC25A3, SLC25A4, SLC25A5, SLC25A6, SLC2A1, SLC30A1, SLC38A1, SLC39A14, SLC3A2, SLC7A1, SLC7A2, SLC7A5, SLIRP, SMARCA4, SMARCA5, SMARCC1, SMC1A, SMC2, SMC3, SMC4, SMU1, SND1, SNRNP200, SNRNP40, SNRNP70, SNRPA1, SNRPD1, SNRPD2, SNRPD3, SNRPE, SNRPF, SNU13, SNW1, SOD1, SON, SPTAN1, SPTBN1, SPTBN5, SPTLC1, SQSTM1, SRP14, SRP19, SRP68, SRP72, SRP9, SRPK1, SRPRA, SRPRB, SRRM1, SRRT, SRSF1, SRSF10, SRSF3, SRSF5, SRSF6, SRSF7, SRSF9, SSB, SSBP1, SSR1, SSR3, SSR4, SSRP1, STAT1, STAT3, STEAP4, STIP1, STMN1, STOM, STOML2, STON2, STRAP, STT3A, STT3B, STX7, SUB1, SUGP2, SUN2, SUPT16H, SUPT5H, SURF4, SURF6, SYNCRIP, TAGLN2, TAP1, TARDBP, TARS1, TBL1XR1, TBL2, TBL3, TCERG1, TCOF1, TCP1, TDRD3, TECR, TEX10, TFRC, THEM6, THOC2, THRAP3, TIMM29, TIMM44, TIMM50, TIMM9, TK1, TKT, TM9SF2, TM9SF3, TM9SF4, TMCO1, TMED10, TMED2, TMED9, TMEM109, TMEM126A, TMEM214, TMEM33, TMEM43, TMOD3, TMPO, TMSB10, TMSB4X, TMT1A, TMX1, TNPO1, TNPO3, TOMM70, TOP1, TOP3B, TOR1AIP1, TPD52, TPI1, TPR, TRA2A, TRA2B, TRAP1, TRIM28, TRIP12, TRIP13, TRMT1L, TSLIG3A, TSR1, TTC1, TTLL12, TTN, TUBA1B, TUBA4A, TUBB, TUBB2A, TUBB3, TUBB4B, TUBB6, TUBB8, TUFM, TUT4, TXN, TXNDC5, TXNRD1, U2AF1, U2AF2, U2SURP, UBA1, UBAP2, UBAP2L, UBE2L3, UBR4, UBXN4, UCHL5, UCK2, UNC45A, UPF1, UPF2, UPF3B, UQCR10, UQCRB, UQCRC1, UQCRC2, UQCRH, UQCRQ, URB1, USO1, USP10, USP24, USP7, USP9X, UTP14A, UTP20, UTP4, VAMP8, VAPA, VAPB, VARS1, VCP, VDAC1, VDAC2, VDAC3, VIM, VPS35, WDR12, WDR26, WDR3, WDR36, WDR74, WDR75, WDR77, XAB2, XPO1, XPO5, XPO7, XPOT, XRCC5, XRCC6, XRN2, YARS2, YBX1, YBX3, YIF1A, YME1L1, YTHDF2, YWHAB, YWHAE, YWHAG, YWHAH, YWHAQ, YWHAZ, ZC3HAV1, ZC3HAV1L, ZFR, ZMPSTE24, ZNF326

Column: 44319_2023_43_MOESM2_ESM.xlsx-Fig_4A-id_query
Genes (1356): AAAS, AAK1, AARS1, AATF, ABCB7, ABCC1, ABCD1, ABCD3, ABCF1, ACACA, ACAD9, ACADVL, ACIN1, ACLY, ACP1, ACSL3, ACSL4, ACTA1, ACTG1, ACTL6A, ACTN1, ACTN4, ACTR1A, ACTR2, ACTR3, ADAR, ADPGK, ADSS2, AFG3L2, AGK, AGPS, AGTRAP, AHCTF1, AHCY, AHCYL1, AHNAK, AHSA1, AIFM1, AIMP1, AIMP2, AKAP8, ALDH18A1, ALDH3A2, ALDOA, ALPI, ALPP, ALYREF, ANP32A, ANP32B, ANXA1, ANXA2, AP1B1, AP1G1, AP1M1, AP2A1, AP2A2, AP2B1, AP2M1, AP2S1, AP3D1, APEX1, APMAP, APOBEC3C, APOL2, AQR, ARCN1, ARF3, ARHGDIA, ARHGEF2, ARL6IP4, ARL6IP5, ARL8B, ASNS, ASPH, ASS1, ATAD1, ATAD3A, ATIC, ATL2, ATL3, ATP1A1, ATP1A3, ATP1B3, ATP2A2, ATP2B1, ATP2C1, ATP5F1A, ATP5F1B, ATP5F1C, ATP5F1D, ATP5F1E, ATP5ME, ATP5MF, ATP5MG, ATP5MK, ATP5PB, ATP5PD, ATP5PF, ATP5PO, ATP6V1A, AUP1, B2M, BAG2, BAG3, BAIAP2L1, BASP1, BAX, BCAP31, BCAS2, BCLAF1, BET1, BMS1, BOLA2, BOP1, BRAT1, BRI3BP, BRIX1, BSG, BST2, BTF3, BUB3, BYSL, BZW1, BZW2, C1QBP, C1orf35, CACYBP, CAD, CALM2, CALR, CALU, CAND1, CANX, CAP1, CAPN1, CAPRIN1, CAPZA1, CAPZA2, CAPZB, CARMIL1, CARS1, CAT, CAV1, CAVIN1, CBX3, CCAR2, CCDC47, CCDC86, CCT2, CCT3, CCT4, CCT5, CCT6A, CCT7, CCT8, CD151, CD276, CD44, CD46, CD47, CD55, CD59, CD9, CDA, CDC37, CDC42, CDC5L, CDC73, CDK2, CEBPZ, CERS2, CFL1, CHCHD2, CHCHD3, CHD4, CHD8, CHERP, CHLSN, CHMP1A, CHORDC1, CHTOP, CISD1, CKAP4, CKB, CLIC1, CLPTM1L, CLTA, CLTB, CLTC, CLUH, CMBL, CMSS1, CNN2, CNOT1, CNP, COASY, COLGALT1, COMT, COPA, COPB1, COPB2, COPG1, CORO1C, COX17, COX20, COX4I1, COX5A, COX5B, COX6B1, COX7A2, COXFA4, CPS1, CPT1A, CRKL, CSDE1, CSE1L, CSNK2A1, CSNK2A2, CSNK2B, CSRP1, CSRP2, CSTB, CTNNA1, CTNND1, CTPS1, CTR9, CTSB, CTTN, CUL4A, CYB5B, CYB5R3, CYC1, CYFIP1, DAD1, DARS1, DAZAP1, DCD, DCTN1, DCTN2, DDOST, DDRGK1, DDX1, DDX17, DDX18, DDX20, DDX21, DDX23, DDX24, DDX27, DDX31, DDX39B, DDX3X, DDX46, DDX47, DDX5, DDX50, DDX52, DDX54, DDX55, DDX56, DDX6, DENND5B, DHCR24, DHCR7, DHX15, DHX16, DHX30, DHX36, DHX9, DIAPH1, DIMT1, DKC1, DNAJA1, DNAJA2, DNAJA3, DNAJB11, DNAJC10, DNAJC11, DNAJC13, DNAJC7, DNM1L, DNM2, DPM1, DPM3, DPYSL2, DRG1, DSC1, DSG1, DSG2, DSP, DUT, DYNC1H1, DYNC1I2, DYNC1LI1, DYNLL1, EBNA1BP2, EBP, ECE1, ECHS1, ECPAS, EDC4, EEF1A1, EEF1B2, EEF1D, EEF1E1, EEF1G, EEF2, EFHD2, EFTUD2, EGFR, EIF2A, EIF2B2, EIF2B4, EIF2B5, EIF2S1, EIF2S2, EIF2S3, EIF3A, EIF3B, EIF3C, EIF3D, EIF3E, EIF3F, EIF3G, EIF3H, EIF3I, EIF3L, EIF4A1, EIF4A3, EIF4E, EIF4G1, EIF5A, EIF5B, EIF6, ELAVL1, ELOB, ELOC, EMC1, EMC2, EMC4, EMC7, EMD, ENO1, ENY2, EPHX1, EPRS1, ERGIC1, ERGIC2, ERH, ERLIN2, ERO1A, ERP29, ESYT1, ESYT2, EWSR1, EXOSC1, EXOSC10, EXOSC4, EXOSC5, EXOSC6, EXOSC7, EXOSC8, EXOSC9, EZR, FADS1, FADS3, FAF2, FAM120A, FARSA, FASN, FBL, FBXO22, FEN1, FERMT2, FH, FHL2, FKBP4, FKBP8, FLG2, FLII, FLNA, FLNB, FLOT1, FLOT2, FMR1, FN3KRP, FNDC3B, FSCN1, FTSJ3, FUBP1, FUBP3, FUS, FXR1, FXR2, G3BP1, G3BP2, G6PD, GALK1, GALNT2, GANAB, GAPDH, GAPVD1, GAR1, GART, GBF1, GCLM, GCN1, GDI2, GEMIN4, GEMIN5, GFPT1, GLG1, GMDS, GMPS, GNAI2, GNAI3, GNAS, GNB1, GNB2, GNB4, GNG12, GNG5, GNL2, GNL3, GOLGA4, GOLIM4, GOSR2, GPATCH4, GPD2, GPI, GRWD1, GSDME, GSPT1, GSTM3, GTF2I, GTF3C1, GTF3C2, GTF3C3, GTF3C5, GTPBP1, GTPBP4, H1-10, H1-2, H2AC18, H2AZ2, H2BC9, H3-7, H3C15, H4C1, HACL2, HADHA, HADHB, HAGH, HAT1, HBA1, HCCS, HCFC1, HDAC1, HDAC10, HDAC2, HDAC6, HDGF, HDLBP, HEATR1, HINT1, HK2, HM13, HMOX2, HNRNPA0, HNRNPA1, HNRNPA2B1, HNRNPA3, HNRNPAB, HNRNPC, HNRNPD, HNRNPDL, HNRNPF, HNRNPH1, HNRNPH2, HNRNPH3, HNRNPK, HNRNPL, HNRNPM, HNRNPR, HNRNPU, HNRNPUL1, HNRNPUL2, HP1BP3, HPRT1, HSD17B10, HSD17B12, HSD17B4, HSDL2, HSP90AA1, HSP90AB1, HSP90B1, HSPA1A, HSPA2, HSPA4, HSPA5, HSPA8, HSPA9, HSPB1, HSPD1, HSPE1, HSPH1, HTATIP2, HUWE1, HYOU1, IARS1, ICAM1, IDH3A, IFI16, IGBP1, IGF2BP1, IGF2BP3, IGF2R, IK, IKBIP, ILF2, ILF3, IMMT, IMP4, IMPDH2, INF2, INPPL1, IPO4, IPO5, IPO7, IPO8, IQGAP1, ISY1, ITGAV, ITGB1, ITPR1, JAGN1, JUP, KARS1, KDM1A, KHDRBS1, KHSRP, KIF2A, KPLCE, KPNA1, KPNA2, KPNA4, KPNA6, KPNB1, KPRP, KRT1, KRT10, KRT14, KRT16, KRT17, KRT18, KRT2, KRT31, KRT33B, KRT35, KRT36, KRT5, KRT6A, KRT7, KRT77, KRT8, KRT83, KRT85, KRT9, KTN1, KYNU, LAMP1, LANCL1, LARP1, LARP4, LARS1, LAS1L, LASP1, LBR, LDHA, LDHB, LDLR, LETM1, LGALS1, LGALS3, LGALS3BP, LLPH, LMAN1, LMAN2, LMNA, LMNB1, LONP1, LPCAT1, LRPPRC, LRRC10B, LRRC59, LRWD1, LSM14A, LUC7L, LUC7L2, LUC7L3, LYAR, M6PR, MACF1, MACROH2A1, MAGED2, MAGOH, MAGT1, MAOB, MAP4, MAP7, MARCKS, MARCKSL1, MAT2A, MATR3, MBP, MCAM, MCAT, MCCC2, MCM2, MCM3, MCM4, MCM5, MCM6, MCM7, MDH1, MDH2, MDN1, MFF, MFN2, MGMT, MGST1, MIF, MKI67, MLEC, MMS19, MOGS, MOV10, MPDU1, MPHOSPH10, MPV17, MRPL10, MRPL11, MRPL13, MRPL15, MRPL21, MRPL3, MRPL37, MRPL4, MRPL44, MRPL49, MRPS22, MRPS9, MRTO4, MSH2, MSH6, MSI2, MSN, MSRB3, MT2A, MTA2, MTCH2, MTDH, MTFP1, MTHFD1, MTHFD1L, MTREX, MTX1, MTX2, MVP, MYBBP1A, MYH10, MYH14, MYH9, MYL12B, MYL6, MYO1B, MYO1C, MYO1E, MYOF, MYPN, NACA, NAP1L1, NAP1L4, NAPA, NASP, NAT10, NCAPD2, NCAPG, NCAPH, NCBP1, NCKAP1, NCLN, NDC1, NDUFA10, NDUFA13, NDUFA5, NDUFA9, NDUFAF2, NDUFAF4, NDUFB1, NDUFB10, NDUFB5, NDUFS1, NDUFS2, NDUFS3, NDUFS8, NGDN, NIBAN2, NIFK, NIP7, NKRF, NME1, NME2, NNT, NOC2L, NOC3L, NOL10, NOL6, NOL7, NOL9, NOLC1, NOMO2, NONO, NOP16, NOP2, NOP53, NOP56, NOP58, NOP9, NPM1, NRAS, NSA2, NSDHL, NSF, NSUN2, NT5C3A, NUBP2, NUCLEOLIN, NUDC, NUDT21, NUFIP2, NUMA1, NUMB, NUP107, NUP133, NUP155, NUP160, NUP188, NUP205, NUP210, NUP214, NUP93, NUP98, NXF1, OASL, OCIAD1, OGT, OPA1, ORC2, OSBP, OXA1L, P4HA1, P4HB, PA2G4, PABPC1, PABPC4, PABPN1, PAF1, PAICS, PAK1IP1, PALLD, PAM16, PARK7, PARP1, PCBP1, PCBP2, PCMT1, PCNA, PCYOX1, PCYT1A, PDCD11, PDCD2L, PDCD5, PDCD6, PDCD6IP, PDIA3, PDIA6, PDS5A, PDS5B, PEF1, PES1, PFAS, PFDN2, PFKM, PFKP, PFN1, PFN2, PGAM1, PGAM5, PGK1, PGLS, PGRMC1, PGRMC2, PHB1, PHB2, PHF5A, PHGDH, PIGK, PIGS, PIGT, PKM, PLA2G4A, PLAA, PLEC, PLIN3, PLIN4, PLOD1, PLOD2, PLRG1, PLS3, PNN, PNO1, PNPLA6, PODXL, POLA1, POLA2, POLDIP2, POLR1C, POLR2A, POLR2B, POLR2H, PON2, POR, PPA1, PPAN, PPHLN1, PPIA, PPIB, PPIG, PPP1CC, PPP2R1A, PPP2R2A, PPP6C, PPT1, PRAF2, PRDX1, PRDX2, PRDX3, PRDX4, PRDX5, PRDX6, PRKCSH, PRKDC, PRKRA, PRMT1, PRMT5, PRPF19, PRPF3, PRPF38A, PRPF38B, PRPF4, PRPF40A, PRPF6, PRPF8, PRPS1, PRRC2C, PRSS21, PRSS56, PRXL2A, PSAP, PSMA4, PSMA5, PSMA7, PSMB5, PSMC1, PSMC2, PSMC3, PSMC4, PSMC5, PSMC6, PSMD1, PSMD11, PSMD12, PSMD2, PSMD3, PSMD4, PSMD6, PSMD7, PSMD8, PSME1, PSME2, PSME3, PTBP1, PTBP3, PTGES2, PTGES3, PTGFRN, PTMA, PTPN1, PTRH2, PUF60, PUM1, PUM3, PURA, PWP1, PXDN, RAB10, RAB11B, RAB14, RAB18, RAB1A, RAB1B, RAB21, RAB2A, RAB31, RAB35, RAB5A, RAB5C, RAB6A, RAB7A, RAB8A, RACK1, RAD21, RAD50, RAE1, RALA, RALY, RAN, RANBP1, RANBP2, RAP1B, RARS1, RAVER1, RBBP4, RBBP7, RBM14, RBM28, RBM34, RBM39, RBM4, RBM8A, RBMX, RCC2, RCN1, RCN2, RDH10, RDH11, RECQL, RER1, RFC3, RHOA, RHOG, RHOT2, RIF1, RNF213, RNH1, RNPS1, RPA1, RPF2, RPL10, RPL10A, RPL11, RPL12, RPL13, RPL13A, RPL14, RPL15, RPL17, RPL18, RPL18A, RPL19, RPL21, RPL22, RPL23, RPL23A, RPL24, RPL26, RPL27, RPL27A, RPL28, RPL29, RPL3, RPL30, RPL31, RPL32, RPL34, RPL35, RPL35A, RPL36, RPL36A, RPL37A, RPL38, RPL4, RPL5, RPL6, RPL7, RPL7A, RPL7L1, RPL8, RPL9, RPLP0, RPLP1, RPLP2, RPN1, RPN2, RPS10, RPS11, RPS12, RPS13, RPS14, RPS15, RPS15A, RPS16, RPS17, RPS18, RPS19, RPS2, RPS20, RPS21, RPS23, RPS24, RPS25, RPS26, RPS27, RPS27A, RPS27L, RPS28, RPS3, RPS3A, RPS4X, RPS5, RPS6, RPS7, RPS8, RPS9, RPSA, RRBP1, RRM1, RRP1, RRP12, RRP8, RRS1, RSL1D1, RTCB, RTN4, RTRAF, RUNDC1, RUVBL1, RUVBL2, S100A10, S100A11, S100A4, S100A6, SACM1L, SAFB, SAFB2, SAMM50, SAP18, SAR1A, SARNP, SART1, SCAMP1, SCAMP2, SCAMP3, SCCPDH, SCD, SCFD1, SCO2, SDAD1, SDHA, SDHB, SEC11A, SEC13, SEC16A, SEC22B, SEC23A, SEC24A, SEC24C, SEC31A, SEC61A1, SEC61B, SENP3, SEPTIN7, SERBP1, SERPINB1, SERPINH1, SET, SF1, SF3A1, SF3A2, SF3B1, SF3B2, SF3B3, SF3B4, SF3B6, SFPQ, SFXN1, SFXN3, SHMT2, SIAH1, SKP1, SLC16A1, SLC16A3, SLC1A5, SLC25A1, SLC25A10, SLC25A11, SLC25A12, SLC25A13, SLC25A22, SLC25A24, SLC25A27, SLC25A3, SLC25A4, SLC25A5, SLC25A6, SLC2A1, SLC30A1, SLC38A1, SLC39A14, SLC3A2, SLC7A1, SLC7A2, SLC7A5, SLIRP, SMARCA4, SMARCA5, SMARCC1, SMC1A, SMC2, SMC3, SMC4, SMU1, SNCA, SND1, SNRNP200, SNRNP40, SNRNP70, SNRPA1, SNRPB, SNRPD1, SNRPD2, SNRPD3, SNRPE, SNRPF, SNU13, SNW1, SOD1, SON, SPTAN1, SPTBN1, SPTBN5, SPTLC1, SQSTM1, SRP14, SRP19, SRP68, SRP72, SRP9, SRPK1, SRPRA, SRPRB, SRRM1, SRRT, SRSF1, SRSF10, SRSF3, SRSF5, SRSF6, SRSF7, SRSF9, SSB, SSBP1, SSR1, SSR3, SSR4, SSRP1, ST13, STAT1, STAT3, STAT5B, STEAP4, STIP1, STMN1, STOM, STOML2, STON2, STRAP, STT3A, STT3B, STX7, SUB1, SUGP2, SUMO2, SUN2, SUPT16H, SUPT5H, SURF4, SURF6, SYNCRIP, SYNJ2BP, TAGLN2, TAP1, TARDBP, TARS1, TBL1XR1, TBL2, TBL3, TCERG1, TCOF1, TCP1, TDRD3, TECR, TEX10, TFRC, THEM6, THOC2, THRAP3, TIMM29, TIMM44, TIMM50, TIMM9, TK1, TKT, TLE3, TM9SF2, TM9SF3, TM9SF4, TMCO1, TMED10, TMED2, TMED7, TMED9, TMEM109, TMEM126A, TMEM214, TMEM33, TMEM43, TMOD3, TMPO, TMSB10, TMSB4X, TMT1A, TMX1, TNPO1, TNPO3, TOMM70, TOP1, TOP2A, TOP3B, TOR1AIP1, TPD52, TPI1, TPM3, TPM4, TPR, TRA2A, TRA2B, TRAP1, TRIM28, TRIP12, TRIP13, TRMT1L, TSLIG3A, TSR1, TTC1, TTLL12, TTN, TUBA1B, TUBA1C, TUBA4A, TUBB, TUBB2A, TUBB3, TUBB4B, TUBB6, TUBB8, TUBG1, TUFM, TUT4, TXN, TXNDC5, TXNRD1, U2AF1, U2AF2, U2SURP, UBA1, UBAP2, UBAP2L, UBE2L3, UBR4, UBXN4, UCHL5, UCK2, UNC45A, UPF1, UPF2, UPF3B, UQCR10, UQCRB, UQCRC1, UQCRC2, UQCRFS1, UQCRH, UQCRQ, URB1, USO1, USP10, USP24, USP7, USP9X, UTP14A, UTP20, UTP4, VAMP8, VAPA, VAPB, VARS1, VCP, VDAC1, VDAC2, VDAC3, VIM, VPS35, WDR12, WDR26, WDR3, WDR36, WDR74, WDR75, WDR77, XAB2, XPO1, XPO5, XPO7, XPOT, XRCC5, XRCC6, XRN2, YARS2, YBX1, YBX3, YIF1A, YME1L1, YTHDF2, YWHAB, YWHAE, YWHAG, YWHAH, YWHAQ, YWHAZ, ZC3HAV1, ZC3HAV1L, ZFR, ZMPSTE24, ZNF326

Column: 44319_2023_43_MOESM2_ESM.xlsx-Fig_4B-id
Genes (1247): AAAS, AAR2, AATF, ABCB7, ABCC4, ABCD2, ABCD3, ABCE1, ABCF1, ABCF2, ABI1, ABL2, ABT1, ACAA1, ACACA, ACADM, ACLY, ACOT9, ACOX1, ACSL3, ACSL4, ACTA1, ACTG1, ACTN1, ACTN2, ACTN4, ADAR, ADARB2, ADD1, ADNP, AFAP1, AGAP1, AGAP3, AGK, AGL, AGO1, AGO2, AGO3, AGRN, AHCTF1, AHCY, AIF1L, AIFM1, AIMP1, AIMP2, AIP, AKAP8, ALDH18A1, ALDOA, ALG1, ALYREF, ANLN, ANO6, ANXA1, ANXA2, ANXA5, AP1B1, AP1G1, AP1M1, AP2A1, AP2A2, AP2B1, AP2M1, AP2S1, AP3B1, AP3D1, AP3M1, API5, APOBEC3H, APOL2, AQR, ARAF, ARAP1, ARCN1, ARF4, ARID2, ARL1, ARMC8, ARPC2, ARPC5, ASCC3, ASF1A, ASNS, ASPH, ATG2A, ATP5MG, ATP5PD, ATP5PO, ATP6AP2, ATP6V1D, ATP9A, ATR, ATXN2, AUP1, B3GALT4, BAG2, BAG3, BAG6, BASP1, BBX, BCAS2, BCCIP, BIRC6, BMS1, BOLA2, BOP1, BPTF, BRD7, BTAF1, BTF3, BUB3, BUD13, C19orf53, C1QBP, C6orf58, CALD1, CALM2, CALR, CAND1, CAP1, CARF, CARM1, CASC3, CAV1, CBR1, CBR3, CBX8, CCAR1, CCAR2, CCDC59, CCDC6, CCN6, CCNC, CCNT1, CCNY, CCPG1, CCT6A, CD2AP, CD44, CD59, CDC42BPB, CDC42EP1, CDC5L, CDC73, CDK1, CDK12, CDK13, CDK2, CDK4, CDK9, CDKN2A, CDO1, CDYL, CEBPB, CEBPZ, CELF1, CENPB, CEP44, CEPT1, CERS2, CHD3, CHD4, CHD8, CHERP, CHTOP, CISD3, CKAP4, CKAP5, CLIC1, CLINT1, CLN6, CLPX, CLU, CMBL, CNIH4, CNNM3, CNNM4, CNOT1, CNOT9, COASY, COBL, COG7, COIL, COPA, COPB1, COPB2, COPE, COPG1, COPS7A, COPS8, COX5B, COX6C, CPSF1, CPSF2, CPSF3, CPSF4, CPSF6, CPSF7, CPT1A, CPVL, CRACD, CRKL, CRTAP, CSDE1, CSE1L, CSK, CSN2, CSNK2B, CSRP1, CSRP2, CSTF1, CSTF2, CSTF3, CTBP2, CTCF, CTR9, CUL2, CUL4A, CUX2, CWF19L1, CXCR4, CYCS, DAB2, DAG1, DAPK1, DBR1, DCAF1, DCD, DCP1A, DCTN1, DCTN2, DCTN3, DCTN4, DCTN6, DCUN1D3, DDB1, DDOST, DDR2, DDTL, DDX1, DDX10, DDX17, DDX18, DDX20, DDX21, DDX23, DDX24, DDX27, DDX28, DDX31, DDX3X, DDX41, DDX42, DDX46, DDX47, DDX5, DDX50, DDX51, DDX52, DDX54, DDX55, DDX56, DDX6, DDX60, DECR1, DECR2, DGCR8, DHRS9, DHX15, DHX16, DHX29, DHX30, DHX33, DHX36, DHX37, DHX57, DHX8, DHX9, DIDO1, DKC1, DLD, DLG1, DMD, DNM1L, DNM2, DNMT1, DOCK5, DOCK7, DPM1, DRG1, DSG1, DSG2, DUS3L, DUT, DVL2, EBNA1BP2, EBP, ECE1, ECH1, EDC4, EDF1, EEA1, EEF1A1, EEF1B2, EEF1D, EEF1G, EEF2, EEFSEC, EFHD1, EFHD2, EFR3A, EHD3, EIF2A, EIF3A, EIF3B, EIF3C, EIF3D, EIF3E, EIF3F, EIF3G, EIF3H, EIF3I, EIF3J, EIF3L, ELAVL1, ELOC, ELP1, ELP2, EMC1, EMC3, EMC7, EMD, EMG1, ENY2, EP300, EPB41, EPHA2, EPHB4, EPPK1, ERAL1, ERBIN, ERCC3, ERCC5, ERP29, ESF1, ESYT1, ESYT2, ETFB, EWSR1, EXOC8, EZH2, FADS1, FAF1, FANCI, FARP1, FAS, FBLN1, FBN2, FBXO22, FBXO3, FCF1, FEN1, FGD4, FGF2, FHL1, FHL2, FKBP4, FLII, FLNA, FLNB, FLOT1, FLOT2, FMNL1, FMNL2, FOXK1, FRG1, FSCN1, FUBP1, FUBP3, FUS, FXR1, FXR2, FYN, FYTTD1, G3BP1, G3BP2, GALK1, GANAB, GBF1, GCC2, GCN1, GET3, GFM1, GFPT1, GID8, GIPC1, GLCE, GLE1, GMDS, GNA11, GNAI1, GNAI2, GNAI3, GNL3, GNL3L, GOLM1, GOPC, GPAA1, GPC1, GPD2, GPRC5A, GRSF1, GRTP1, GRWD1, GSDME, GSTK1, GSTM3, GSTO1, GSTP1, GTF2I, GYS1, GYS2, H1-10, H2AX, H2AZ2, HACD3, HACL1, HADHA, HADHB, HAGH, HAT1, HAUS5, HAX1, HBB, HCFC1, HDAC1, HDAC2, HDAC6, HDHD5, HERC2, HERC5, HFE, HGS, HINT1, HIP1, HIP1R, HK1, HK2, HLA-B, HLTF, HMGA1, HMGB1, HNRNPC, HNRNPD, HNRNPK, HNRNPL, HNRNPM, HNRNPR, HNRNPU, HPDL, HPS3, HPS6, HSD17B10, HSPA9, HSPB1, HUWE1, HYOU1, ICAM1, IDE, IDH3A, IDH3G, IFIT1, IFIT2, IGBP1, IGF1R, IGF2R, IKBIP, ILF3, ILK, IMP3, IMP4, INF2, INPPL1, IPO4, IPO5, IPO7, IPO9, IRS2, ISG15, IST1, ITCH, ITGAL, ITIH2, ITPKA, ITPR1, ITPR3, IWS1, JMY, JUNB, KANK2, KCTD3, KDM1A, KDM3B, KEAP1, KGD4, KHSRP, KIF5B, KLC1, KNOP1, KNTC1, KPNB1, KRI1, KRR1, KRT36, KRT7, KRT8, KSR1, KTN1, KYNU, LAMA5, LAMP1, LARP1, LARP4, LARP7, LAS1L, LBR, LDHA, LDHB, LEO1, LIMA1, LIN7C, LLPH, LMAN1, LMAN2, LMNA, LMNB1, LMNB2, LMO7, LPP, LRBA, LRCH3, LRP8, LRWD1, LSG1, LSM12, LSM6, LSR, LTV1, LUC7L, LUZP1, LYAR, LYN, MACF1, MAIP1, MAP1S, MAP4, MAP7, MAPKAP1, MARK2, MARK3, MAT2B, MATR3, MAVS, MBD3, MCAM, MCM2, MCM3, MCM4, MCM5, MCM6, MCM7, MCMBP, MDN1, MED1, MED12, MED14, MED16, MED17, MED27, MEF2D, MEPCE, MFAP1, MGAT2, MGST3, MICA, MISP, MLEC, MLH1, MLKL, MMGT1, MMS19, MND1, MOGS, MON2, MORC2, MOV10, MPDZ, MPHOSPH10, MPP7, MPRIP, MRE11, MRTO4, MSH2, MSH6, MSI2, MT-CO2, MTA1, MTA2, MTDH, MTOR, MTPAP, MTREX, MTUS1, MTX2, MUC1, MVP, MYADM, MYCBP, MYH10, MYH9, MYL1, MYL6B, MYL9, MYO10, MYO19, MYO1B, MYO1C, MYO1E, MYO5A, MYO5C, MYO6, MYOF, MYPN, NAA15, NASP, NAT10, NAV2, NBN, NCBP1, NCBP3, NCLN, NCOA5, NCS1, NDC1, NDRG3, NEDD1, NEK9, NELFB, NEMF, NEXN, NFKB2, NGDN, NGLY1, NIP7, NIPBL, NKRF, NME2, NME7, NMT1, NOB1, NOC2L, NOC3L, NOC4L, NOL10, NOL11, NOL6, NOL7, NOL9, NOLC1, NOMO2, NONO, NOP10, NOP14, NOP16, NOP2, NOP53, NOP56, NOP58, NOS1AP, NPM1, NQO1, NRBP1, NSA2, NSF, NSUN2, NSUN5, NTPCR, NUBP2, NUDC, NUDT21, NUDT5, NUFIP2, NUMA1, NUMB, NUP35, NUP50, NUP88, NUP98, NUSAP1, NUTF2, NXF1, OASL, OAT, ODR4, OGT, OLA1, OPA1, ORC1, OS9, OSBP, OTUB1, OTUB2, OXA1L, P3H1, P4HA1, P4HA2, P4HB, PA2G4, PABPC1, PABPC4, PACS1, PAF1, PAK3, PALLD, PALM, PALM2AKAP2, PARD3, PARK7, PARN, PARP1, PATL1, PBRM1, PCBP1, PCBP2, PCID2, PCM1, PCNP, PDCD11, PDCD4, PDCD5, PDCD6, PDE3A, PDE4D, PDE8A, PDIA3, PDIA4, PDIA6, PDRG1, PDS5A, PDS5B, PEG10, PELP1, PEX1, PFDN2, PFDN5, PFDN6, PGAM1, PGAM5, PGK1, PGP, PHB1, PHB2, PHC3, PHF5A, PHGDH, PI4KA, PIGK, PIGS, PIGT, PKP2, PKP3, PKP4, PLCD3, PLD1, PLEC, PLIN3, PLIN4, PLK1, PLOD1, PLOD2, PLRG1, PML, PMPCB, PNO1, PNPT1, PODXL, POGZ, POLDIP3, POLR1E, POLR1G, POLR2A, POLR2B, POLR3B, POLR3D, POLR3E, PON2, POP1, POP4, POP7, PPIA, PPIB, PPIH, PPP1CA, PPP1CB, PPP1R12A, PPP1R12B, PPP1R13L, PPP4R1, PPP6R1, PPP6R3, PPT1, PRDX1, PRDX2, PRDX3, PRDX4, PRDX6, PRKDC, PRKRA, PRMT1, PRPF19, PRPF3, PRPF31, PRPS1, PRPS2, PSMD1, PSMD2, PSMD3, PSMD4, PSMD5, PSMD6, PSMD7, PSMD8, PSME1, PSME2, PSPC1, PTBP1, PTBP2, PTBP3, PTCD1, PTCD3, PTGES2, PTK2, PTPRE, PTPRF, PTPRK, PUF60, PUM2, PUM3, PURA, PURB, PUS1, PUS7, PWP1, PXDN, PYCR2, PYGL, QSOX2, RAB13, RAB14, RAB15, RAB18, RAB1A, RAB1B, RAB30, RAB35, RAB5A, RAB5C, RAB6A, RAB7A, RAC1, RACK1, RAD21, RAD50, RAET1G, RAI1, RAI14, RALA, RALB, RALY, RAN, RAP1A, RAP1B, RAP2A, RAP2B, RBBP4, RBBP6, RBBP7, RBM10, RBM12, RBM14, RBM15, RBM17, RBM25, RBM28, RBM33, RBM34, RBM39, RBM4, RBM42, RBM45, RBMS1, RBMX, RBP2, RCC2, RCL1, RCN1, RCOR3, RDH10, RDH11, RDH13, REV1, REXO4, RFC1, RFC2, RFC3, RFC4, RFC5, RFTN1, RGS11, RHEB, RHOA, RHOG, RHOT2, RIF1, RIN1, RIOK1, RIOX1, RMDN3, RNF10, RNPS1, RO60, ROR2, RP2, RPA1, RPA2, RPAP1, RPAP3, RPF1, RPF2, RPL14, RPN1, RPN2, RPP25, RPP30, RPP38, RPP40, RPRD2, RRAD, RRAS2, RRBP1, RRM1, RRP1, RRP12, RRP15, RRP1B, RRP7A, RRP8, RRS1, RSU1, RTCA, RTCB, RTL8A, RTN4, RTRAF, SACM1L, SAFB2, SAMM50, SAP18, SAP30, SAR1A, SARNP, SART3, SBDS, SCIN, SCN2A, SCP2, SCRIB, SCYL1, SDF2, SDHA, SDHB, SEC13, SEC63, SENP1, SENP3, SETX, SF3A1, SF3A2, SF3A3, SF3B1, SF3B2, SF3B5, SFPQ, SFXN1, SFXN3, SGPL1, SIAH1, SIPA1, SKIC2, SKIC3, SKIC8, SKP1, SLC25A10, SLC30A1, SLC31A2, SLC43A2, SLIRP, SLTM, SLX9, SMAD2, SMARCB1, SMC1A, SMC2, SMC3, SMC4, SND1, SNIP1, SNRPA, SNRPD1, SNRPD2, SNRPD3, SNTB1, SNTB2, SNW1, SNX1, SNX18, SNX2, SNX27, SNX33, SNX6, SNX9, SOAT1, SON, SPAG9, SPC24, SPCS2, SPECC1, SPECC1L, SPTBN1, SPTLC2, SQOR, SRBD1, SRC, SRP14, SRP54, SRP68, SRP72, SRPK1, SRPK2, SRPRA, SRPRB, SRRM2, SRRT, SRSF1, SRSF2, SRSF3, SRSF5, SRSF6, SRSF7, SRSF9, SS18, STAG2, STAT1, STAT3, STAT6, STAU1, STAU2, STEEP1, STIP1, STK24, STK3, STK4, STMN1, STOM, STRA6, STRAP, STRBP, STRN, STRN3, STT3B, SUGP2, SUPT5H, SUPT6H, SURF4, SURF6, SVIL, SYK, SYNPO, SYTL4, TAF1C, TAF2, TANC1, TANC2, TASOR, TBCB, TBL2, TBL3, TBP, TCAF1, TDRD3, TECR, TELO2, TES, TEX10, TFB1M, TFG, TFRC, TGM2, THOC2, THOC6, TIAL1, TIMM13, TIMM29, TIMM44, TIMM50, TIMM8B, TJP2, TKT, TLE3, TLN1, TMA7, TMCO1, TMED4, TMED9, TMOD1, TMOD3, TMX2, TNPO1, TNS3, TOE1, TOP1, TOP2A, TOP2B, TOP3B, TPD52, TPD52L1, TPM1, TPM2, TPM4, TPP1, TPR, TPRN, TPT1, TRA2A, TRA2B, TRAP1, TRIM28, TRIO, TRIP12, TRIP6, TRIR, TRMT1L, TRMT61A, TRPC5, TRRAP, TSPO, TSR1, TSR3, TTC27, TTI1, TUFM, TUT7, TWF1, TXLNG, TXNIP, TXNRD1, TYRP1, U2AF2, U2SURP, UBA1, UBE2I, UBE2O, UBE3C, UBL4A, UBL5, UBR4, UBR5, UBXN1, UCHL5, UFD1, UGDH, UMPS, UPF1, UPF2, UQCRC1, UQCRC2, UQCRQ, USO1, USP9X, UTP11, UTP15, UTP18, UTP20, UTP4, UTP6, UTRN, UTS2, UXT, VAPA, VAPB, VAT1, VDAC2, VDAC3, VPS16, VPS18, VPS35, VPS4A, VPS52, VRK2, WDHD1, WDR1, WDR12, WDR26, WDR3, WDR33, WDR36, WDR43, WDR46, WDR5, WDR55, WDR6, WDR70, WDR74, WDR75, WDR77, WDR82, WIZ, WLS, WNK1, XPO1, XPO5, XPR1, XRCC1, XRCC5, XRCC6, XRN1, XRN2, YIPF5, ZBBX, ZC3H8, ZCRB1, ZFP91, ZFR, ZGPAT, ZMYM4, ZNFX1, ZYX
